Gene lists read by software from the paper's tables and supplementary files (Rummagene). Names were converted to human gene symbols, whatever the organism studied; row order is not kept.

Genes (10): EXOSC10 EXOSC1 CDKN2D EXOSC2 EXOSC6 EXOSC9 TPPP3 EXOSC8 TCEAL1 MRPL28
Column: Table1.xlsx-Table_S2-Supplementary_Table_S2_-_Properties_used_by_Nfeature_for_calculating_correlation_features_and_their_biological_implication

Paper: PMC12146324
